Paper: PMC10837438
Source: Rummagene, which extracts columns of genes from supplementary tables. Genes are given as human symbols even where the study used another organism, and not in the table's order.

Column: 41598_2024_Article_53207.nxml-Table_2-Gene_name
Genes (8): ADAM8 C5AR1 CTSD GAPDH MMP3 SPP1 TIMP1 WNT5A

Column: 41598_2024_Article_53207.nxml-Table_6-Characteristics
Genes (15): ADAM8 C5AR1 CCL22 CD4 CIITA CTSD CXCL8 CXCL9 FABP4 MMP3 MS4A1 SLC25A5 SPP1 TIMP1 WNT5A

Column: 41598_2024_53207_MOESM2_ESM.xlsx-Sheet1-MRDEGs
Genes (636): AARS2 ABCA1 ABCA3 ABCA6 ABCA7 ABCG1 ACE2 ACOD1 ACP5 ADA2 ADAM17 ADAM8 ADCY10 ADGRE1 ADIPOQ AEBP1 AGER AGTR1 AHR AIF1 AIM2 AKT1 AKT2 ALOX15 ALOX15B ALOX5 ALOX5AP ANGPT1 ANGPT2 ANPEP ANXA1 ANXA2 APOA1 APOB APOBEC3G APOBR APOE APP ARG1 ARG2 ARHGAP30 ARHGAP4 ARRB2 ASAH1 BCL2 BCL6 BCR BMP6 BRAF C1QA C1QB C1QC C3 C3AR1 C5AR1 CAMP CAPG CARD9 CASP1 CASP3 CASP8 CAT CBL CCL11 CCL15 CCL17 CCL18 CCL19 CCL2 CCL20 CCL21 CCL22 CCL23 CCL25 CCL26 CCL3 CCL3L1 CCL4 CCL4L1 CCL4L2 CCL5 CCL7 CCL8 CCNT1 CCR1 CCR2 CCR3 CCR4 CCR5 CCR6 CCR7 CCR8 CCRL2 CD14 CD163 CD1A CD1C CD200 CD200R1 CD209 CD274 CD28 CD300A CD34 CD36 CD37 CD4 CD40 CD40LG CD44 CD47 CD53 CD5L CD68 CD69 CD74 CD80 CD81 CD83 CD84 CD86 CD9 CDC42 CDK9 CEBPB CEBPD CES1 CETP CFI CHI3L1 CHIT1 CHUK CIITA CLCN7 CLEC10A CLEC12A CLEC4D CLEC4E CLEC5A CLEC7A CMKLR1 CNR1 CNR2 COL10A1 COL1A1 COL1A2 COL8A1 COPA CPM CPVL CPXM1 CR1 CREB1 CRP CSF1 CSF1R CSF2 CSF2RA CSF2RB CSF3 CSF3R CST7 CTLA4 CTNNB1 CTSB CTSD CTSK CTSL CX3CL1 CX3CR1 CXCL1 CXCL10 CXCL12 CXCL13 CXCL14 CXCL16 CXCL2 CXCL3 CXCL8 CXCL9 CXCR1 CXCR2 CXCR3 CXCR4 CYBA CYBB CYBC1 CYCS CYP27A1 DAB2 DCAF1 DCSTAMP DDT DMBT1 DNASE2 DOK2 DUSP1 EDN1 EGF EGFR EGR1 ELANE ELAVL1 ELN EP300 EPHB2 EPO ESR1 ETS1 ETS2 ETV3 EVI2B F13A1 F3 FABP4 FAM3B FAS FASLG FCAR FCER1G FCER2 FCGR1A FCGR2A FCGR2B FCGR3A FCGR3B FGF2 FGR FHL1 FLT1 FLT3 FLT3LG FN1 FOLR2 FOS FOXP1 FPR1 FPR2 FPR3 FTH1 FTL GAB3 GBA1 GC GDF15 GFI1 GPBAR1 GPNMB GPSM3 GRB2 GSN GZMB HAMP HAVCR2 HBEGF HCK HCLS1 HDAC1 HDAC9 HGF HIF1A HLA-A HLA-C HLA-DPA1 HLA-DPB1 HLA-DQB1 HLA-DRA HLA-DRB1 HLA-G HMGB1 HMOX1 HSPA4 HSPD1 ICAM1 ICAM3 IDO1 IFI35 IFNA1 IFNB1 IFNG IFNGR1 IGF1 IKBKB IKBKE IL10 IL10RA IL11 IL12A IL12B IL13 IL15 IL16 IL17A IL18 IL18R1 IL1A IL1B IL1R1 IL1RAPL2 IL1RN IL2 IL23A IL27 IL2RA IL2RB IL3 IL32 IL33 IL34 IL36G IL36RN IL37 IL3RA IL4 IL4I1 IL4R IL5 IL6 IL7 INPP5D INPPL1 IRAK1 IRAK3 IRF1 IRF3 IRF4 IRF5 IRF7 IRF8 IRGM ITGA4 ITGAL ITGAM ITGAV ITGAX ITGB1 ITGB2 ITGB3 ITIH4 JAK1 JAK2 JMJD6 JUN KDM6B KIT KITLG KLF4 KLF6 KLK11 LACC1 LAMP1 LAMP5 LAPTM5 LBP LDLR LEP LGALS3 LGALS9 LIF LIFR LILRB1 LILRB2 LILRB4 LIPA LIPC LIPE LPL LRP1 LRRC25 LTA LTF LUM LYN LYST LYVE1 LYZ MACIR MAEA MAF MAFB MAP2K1 MAP3K8 MAPK1 MAPK10 MAPK14 MAPK3 MAPK8 MAPK9 MAPKAPK2 MARCKSL1 MARCO MBL2 MBP MCL1 MDK MEFV MERTK MFHAS1 MIF MLPH MMD MMD2 MMP1 MMP12 MMP14 MMP2 MMP3 MMP9 MPEG1 MPO MRC1 MRC2 MS4A1 MS4A4A MS4A6A MS4A7 MSR1 MST1 MST1R MTOR MUC1 MUC5B MYC MYD88 MYO18A MYO5A NAMPT NCF1 NCF2 NCF4 NEU1 NFE2L2 NFKB1 NFKBIA NLRC4 NLRP3 NMI NOD2 NOS2 NPC1 NPC2 NPL NPM1 NR1H2 NR1H3 NR1H4 NR3C1 NRAS OAS1 OLR1 OSM P2RX7 PAM16 PARP1 PARP14 PARP9 PDCD1 PDGFB PDGFRA PDGFRB PECAM1 PF4 PIK3CA PIK3CB PIK3CD PIK3CG PIK3R1 PJA2 PLA2G10 PLA2G2A PLA2G4A PLA2G5 PLA2G6 PLA2G7 PLAU PLAUR PLCB1 PLCB4 PLCG1 PLCG2 PLEK PLIN2 PLTP PON1 PPARA PPARG PPBP PRF1 PRKCA PRKCB PRKCD PRKCE PRKCZ PRKX PRTN3 PTAFR PTEN PTGER4 PTGS1 PTGS2 PTK2 PTK2B PTPN11 PTPN2 PTPN22 PTPN6 PTPRC PTX3 PYCARD RAB27A RAC1 RAC2 RAF1 RARRES1 RARRES2 RELA RETN RFX5 RHOA RHOD RIPK1 RNASE3 RTN4 RUNX1 RUNX2 S100A8 S100A9 S100B SAA2 SAMHD1 SAMSN1 SASH3 SCARB1 SCARB2 SCG2 SCN8A SELE SELL SELPLG SERPINA1 SERPINE1 SFTPA1 SFTPB SFTPC SFTPD SH2D1A SHC1 SIGLEC1 SIRPA SIRT1 SLA SLAMF1 SLAMF8 SLC11A1 SLC11A2 SLC40A1 SLC7A7 SLCO2B1 SMPD1 SOAT1 SOCS1 SOCS3 SOD1 SP1 SPI1 SPON1 SPP1 SRC SREBF1 SRGN STAB1 STAT1 STAT3 STAT5A STAT5B STAT6 STING1 STX11 STXBP2 SULF1 SYK TF TFRC TGFA TGFB1 TGFB2 TGFBI TGM2 THBS1 THBS2 THEMIS2 THPO TIMP1 TLR1 TLR2 TLR3 TLR4 TLR6 TLR7 TLR8 TLR9 TMEM106A TMEM176A TMEM176B TNC TNF TNFAIP3 TNFRSF11A TNFRSF11B TNFRSF1A TNFRSF1B TNFSF10 TNFSF11 TNFSF13B TP53 TRAF6 TREM1 TREM2 TRIB1 TSC22D3 TYK2 TYROBP UNC13D VAV3 VCAM1 VDR VEGFA VIM VNN2 VSIG4 WAS WNT5A XIAP ZC3H12A ZFP36 ZFP36L1

Column: 41598_2024_53207_MOESM3_ESM.xlsx-Sheet1-id
Genes (45): ABCA7 ADAM8 APOBR BCL6 C5AR1 CASP3 CCL22 CCRL2 CD1A CD81 CDK9 CIITA COPA CTSD CXCL8 CXCL9 EPHB2 EPO FABP4 HAMP IRF3 JAK1 LEP MACIR MAPK9 MFHAS1 MMD MMP3 MS4A1 NAMPT NOS2 NPC2 NR1H2 PDGFRA PLA2G2A PLCB4 PTPN6 RHOD SLC11A1 SPP1 STAT5B TIMP1 TMEM106A TNFRSF11A WNT5A
